Paper: PMC9196635
Gene lists read by software from the paper's tables and supplementary files (Rummagene). Names were converted to human gene symbols, whatever the organism studied; row order is not kept.

Column: Table1.docx-0-ACTG1
Caption: Click here for additional data file
Genes (22): CEACAM16, COL11A1, COL4A5, EDNRB, FGF8, GATA3, GPSM2, HOXA2, KCNQ1, LOXHD1, MYH14, MYO7A, OTOA, PCDH15, PJVK, POU3F4, PTPRR, SERPINB6, SMAD4, TCOF1, TMPRSS3, TYR

Column: Table1.docx-0-ADGRV1
Caption: Click here for additional data file
Genes (22): CHD7, COL11A2, COL4A6, DIABLO, ELMOD3, FGFR1, GIPC3, GRHL2, HSD17B4, KCNQ4, LRTOMT, MYH9, NDP, OTOF, PCDH9, POU4F3, RDX, SIX1, SMPX, TECTA, TMPRSS4, USH1C

Column: Table1.docx-0-ALX3
Caption: Click here for additional data file
Genes (22): CIB2, COL1A1, COL9A1, DIAPH1, ESPN, FGFR3, GJB1, GRXCR1, IL13, KITLG, MARVELD2, MYO15A, NDRG1, OTOG, PDZD7, PROK2, RPGR, SIX5, SNAI2, TIMM8A, TNC, USH1G

Column: Table1.docx-0-BSND
Caption: Click here for additional data file
Genes (21): CLDN14, COL1A2, COL9A2, DIAPH3, ESRRB, FLNA, GJB2, HARS1, ILDR1, KRT9, MYO1A, NEFL, OTOGL, PMP22, PROKR2, SALL1, SLC17A8, SOX10, TJP2, TPRN, USH2A

Column: Table1.docx-0-CABP2
Caption: Click here for additional data file
Genes (22): CLPP, COL2A1, CRYM, DSPP, EYA1, FOXI1, GJB3, HARS2, KARS1, LAMA3, MITF, MYO1E, NELL2, P2RX2, PNPT1, PRPS1, SALL4, SLC19A2, STRC, TMC1, TRIOBP, WFS1

Column: Table1.docx-0-CCDC50
Caption: Click here for additional data file
Genes (21): CLRN1, COL4A3, ECM1, EYA4, FREM1, GJB6, GSDME, HGF, KCNE1, LARS2, MPZ, MYO3A, NF2, PABPN1, POLR1C, PTPN11, SEC23A, SLC26A4, TBC1D24, TMEM126A, TRMU

Column: Table1.docx-0-CDH23
Caption: Click here for additional data file
Genes (21): COCH, COL4A4, EDN3, FGF3, FXN, GLYAT, HMX1, KCNJ10, LHFPL5, MSRB3, MYO6, OPA1, PAX3, POLR1D, PTPRQ, SEMA3E, SLC26A5, TCIRG1, TMIE, TSPEAR, WHRN
